Gene lists read by software from the paper's tables and supplementary files (Rummagene). Names were converted to human gene symbols, whatever the organism studied; row order is not kept.

Genes (8): BUB1B, EBP, FANCD2, GPX2, PEX6, PPT2, PSD2, TTC4
Column: 13068_2019_1393_MOESM1_ESM.docx-0-Gene
Caption: marxianus strain was cultured in medium with 6% (v/v) ethanol at 30 °C for **1**  Additional file 1: Fig. S1. The growth rate of KM and KM-100d at different ethanol concentrations. Fig. S2. Flow cytometer analysis for DNA content variation during K. marxianus evolution. Fig. S3. Heat map for log2ratio values with clustered genes and groups. Fig. S4. GO enrichment analysis for KM and KM-100d exposed in low and high ethanol. Fig. S5. Secretory pathway and cell wall biogenesis in K. marxianus pre- and post-evolution. Table S1. Primers for RT-qPCR analysis

Paper: PMC6429784
